Paper: PMC4477069
Source: Rummagene, which extracts columns of genes from supplementary tables. Genes are given as human symbols even where the study used another organism, and not in the table's order.

Column: DataSheet1.XLSX-MF-CAN_proteins-UniprotKB_gene_symbol
Caption: their independent functions through different interaction partners. In a recent work (Chapple et al., 20**1**)  Click here for additional data file
Genes (52): ACTA1, AKT1, AR, ATR, BRCA1, BTK, BUB1B, CACNA1A, CASP10, CASP8, CDH1, CTNNB1, DMD, EPB41, ERBB2, EWSR1, FLNA, GJA1, GNAS, IKBKG, IL2RG, INSR, JAK2, JUP, KRAS, LMNA, MLH1, PEX5, PPARG, PRKAR1A, PRNP, PSAP, PTPN11, RAF1, RB1, ROR2, SMAD3, SMAD4, SMN1, STAT1, TFG, TGFBR1, TIRAP, TNF, TNFRSF1A, TP53, TSC1, TSC2, TTR, VAPB, WAS, WNK1

Column: DataSheet1.XLSX-MCNC_proteins-UniprotKB_gene_symbol
Caption: their independent functions through different interaction partners. In a recent work (Chapple et al., 20**1**)  Click here for additional data file
Genes (245): ABCA1, ABCB4, ABCC6, ACTB, ACTC1, ACTG1, AIP, AKT2, APC, APOA1, APOE, APP, ARL6, ATP2A2, AVPR2, AXIN1, AXIN2, BAG3, BAP1, BMP4, BMPR1A, BMPR1B, BMPR2, BRAF, BRCA2, BSCL2, C2, C3, CACNA1F, CACNB4, CASK, CD209, CDC73, CDKN2A, CDSN, CFTR, CHEK2, CHRNA1, CLEC7A, COL11A2, COL1A2, COL2A1, COL4A1, COL7A1, CPAP, CRX, CRYAB, CRYBA4, CRYBB1, CRYBB2, CSRP3, DCTN1, DES, DICER1, DNM2, DOCK8, DSG2, DSP, DYNC1H1, EDA, EGR2, ELANE, ELN, EPHA2, ERCC2, ERCC3, ERCC4, ERCC6, EWSR1, EXT2, F2, FBLN5, FBN1, FCGR2B, FGA, FGFR1, FGFR2, FGFR3, FLNB, FLNC, FLT4, FMR1, FSHR, FTL, FUS, GATA1, GATA2, GATA4, GCH1, GFI1, GLI3, GNE, GP1BA, GPR143, GRN, GUCY2C, GUCY2D, HADH, HADHA, HBA1, HFE, HNF1A, HOXA13, HRAS, HSPB1, HSPB8, HSPD1, HSPG2, HTRA1, IFNGR1, IL12B, IL23R, IL7R, IRAK4, ITGB4, JAG1, KCNJ2, KCNJ5, KCNQ1, KIT, KLF6, KRT1, KRT17, KRT5, L1CAM, LDB3, LHCGR, LIG4, LIPC, LTA, MAPT, MECP2, MED12, MEN1, MET, MITF, MKS1, MMP9, MPL, MSH2, MSH6, MSR1, MSX1, MSX2, MT-ND1, MYH9, MYO5A, MYO7A, MYOC, NBN, NF2, NFIX, NKX2-1, NKX2-5, NLGN3, NLRP3, NOTCH2, NR2E3, NR3C2, NR5A1, NRAS, NTRK1, OCRL, OPTN, PAFAH1B1, PAX3, PAX6, PEX10, PEX12, PEX13, PIGA, PIK3CA, PITX2, PLCG2, PLEC, PLN, PMP22, POMC, POR, PRKN, PROC, PROS1, PSEN1, PSEN2, PTCH2, PTEN, PTPRC, RAD51, RAPSN, RASA1, RBBP8, RECQL4, REN, RET, RHO, RPGRIP1, RYR1, RYR2, SCN2A, SCNN1A, SCNN1B, SCNN1G, SERPINH1, SFTPA1, SFTPC, SGCD, SHH, SIX1, SMARCA4, SMARCB1, SNCA, SOS1, SOX10, SRD5A3, SRY, STK11, SYNE1, TCAP, TERT, TGFBR2, THRB, TNFRSF13B, TNNC1, TNNI3, TP63, TPM1, TPM2, TPM3, TRIM32, TRPV4, TSHR, TTN, TUBB3, TWIST1, USH1C, VANGL1, VCL, VCP, VDR, VHL, VWF, WHRN, WNT7A, WRN, WT1

Column: DataSheet1.XLSX-MONO_proteins-UniprotKB_gene_symbol
Caption: their independent functions through different interaction partners. In a recent work (Chapple et al., 20**1**)  Click here for additional data file
Genes (343): ABCB11, ABCB6, ABCC8, ABCC9, ABCG2, ABCG8, ACAN, ACE, ACKR1, ACSL4, ACTA2, ADGRV1, ADIPOQ, AFG3L2, AGK, AGT, ALAS2, ALPL, ALS2, ALX4, ANKH, APOA5, APOB, ARSA, ASAH1, ASXL1, ATP1A2, ATP1A3, ATP6V0A2, ATP7A, ATRX, BCAM, BCS1L, BDNF, BEST1, BRIP1, C4A, C4B, CACNA1C, CACNA1S, CARD14, CASR, CAV3, CCR5, CD36, CDH23, CDH3, CDKN1C, CEP152, CEP290, CFB, CFH, CFI, CHD7, CHMP2B, CHRM2, CHRNB1, CHRND, CHRNE, CHRNG, CIB2, CISH, CITED2, CLCN1, CLCN5, CLCN7, CNTNAP2, COL11A1, COL1A1, COL3A1, COL4A2, COL4A3, COL4A4, COL5A1, COL5A2, COL6A1, COL6A2, COL6A3, COL8A2, COL9A1, COL9A2, COL9A3, COMP, CR2, CRYGC, CST3, CTLA4, CTSC, CYBB, CYLD, DCLRE1C, DCTN1, DHH, DKC1, DLX3, DMRT1, DOCK8, DPAGT1, DRD2, DYSF, EDAR, EDARADD, EDN3, EDNRB, EFHC1, ENPP1, EPCAM, ERCC8, ETV6, EVC2, EXT1, EYA1, EYA4, F12, F5, F9, FGF10, FGF23, FH, FHL1, FIG4, FLCN, FOXC2, FOXL2, GABRG2, GATA6, GBA1, GBE1, GCK, GDAP1, GDF5, GDF6, GDNF, GGCX, GH1, GHR, GJA3, GJA5, GJA8, GJB1, GJB2, GJB3, GJB6, GLB1, GLE1, GNAS, GNPTAB, HBB, HCN4, HDAC8, HNF1B, HOXD13, HPD, HPRT1, HR, HSD17B10, HSD17B4, HUWE1, IDUA, IHH, IL10RB, IL1RN, IL6R, IMPDH1, INF2, INPP5E, INS, IRF5, IRF6, ITM2B, KAT6B, KCNE1, KCNE2, KCNH2, KCNQ2, KIF1A, KIF1B, KISS1R, KITLG, KLF1, KRT10, KRT14, KRT16, LAMA3, LAMB2, LAMB3, LBR, LCAT, LEMD3, LRP4, LRP5, LTBP2, MATN3, MBL2, MC1R, MEFV, MFN2, MFRP, MICA, MKKS, MLH3, MPZ, MT-ATP6, MT-CO1, MT-CO3, MT-CYB, MT-ND2, MT-ND3, MT-ND4, MT-ND5, MTHFD1, MTHFR, MTR, MTRR, MUTYH, MVK, MYBPC1, MYH14, MYH6, MYH7, MYO6, MYOT, NDP, NDUFS7, NDUFV1, NEFL, NEXN, NF1, NLRP1, NOD2, NOG, NPHP1, NPHP3, NPHP4, NR0B1, NRL, NSD1, OFD1, OPA1, OPN1LW, OTX2, PALB2, PANK2, PAX4, PCDH15, PCSK1, PDE6B, PDHA1, PDX1, PEX1, PEX16, PEX2, PEX26, PEX6, PEX7, PGM1, PITX3, PKLR, PLA2G7, PLOD2, PLP1, PMS2, POLG, POMGNT1, PRICKLE1, PRKAG2, PROM1, PRPH2, PRPS1, PRRT2, PRX, PTCH1, PTH1R, PYCR1, RAB3GAP2, RAD51C, RAG1, RAX2, RLBP1, RP1, RPGR, RPS6KA3, RRM2B, SAG, SCN1B, SCN4A, SCN5A, SCN8A, SDHA, SDHB, SDHC, SEMA4A, SETX, SH2B3, SHOX, SLC2A1, SLC34A1, SLC3A1, SLC4A1, SLC6A20, SLC6A4, SMPD1, SNAI2, SOX3, SOX9, SPINK1, SPTA1, STAT4, TBCE, TET2, TG, TGFBI, TGM1, THBD, TIMM8A, TINF2, TLR5, TMEM216, TMEM67, TNFRSF11A, TNNT2, TPH2, TREX1, TRPS1, TSEN54, TTC8, TULP1, TWNK, TYR, TYRP1, UGT1A1, UGT1A4, UMOD, USH2A, VKORC1, VSX2, WFS1, WNT4, XRCC3, ZEB1, ZFPM2, ZIC3, ZMPSTE24
